Gene lists read by software from the paper's tables and supplementary files (Rummagene). Names were converted to human gene symbols, whatever the organism studied; row order is not kept.

Genes (61): ABL1, FOXP1, MAP2K1, STAG2, EPHA7, NUP93, CTNNB1, RHOT2, IRF1, RAF1, PTPN11, ZMYM3, SMARCB1, AMER1, FLT1, FBXW7, GSK3B, DNMT3A, FGF6, EED, CAD, MAPK1, NOTCH2, SDHA, BRD4, EXOSC6, FANCE, STAT6, PDCD1LG2, WIF1, ARHGAP26, AURKA, CD70, CREBBP, PPP2R1A, BCORL1, TRAF2, GID4, TCL1A, PIK3R1, MEN1, TNFAIP3, SF3B1, PAX5, KDM6A, NF1, IKZF2, JARID2, CHD2, H2BC11, MRE11, CDK6, CILK1, ESR1, CCNE1, H1-3, BCL10, SOCS3, LILRB1, TYK2, MYC
Column: crt-2024-479_S3_Table.xlsx-S3_Table-Unnamed_0

Genes (61): FLT3, FGF10, TRAF3, FGFR1, ANKRD11, CARD11, MAP2K2, MSH2, PRDM1, FRS2, LRP1B, DOT1L, CUX1, EPHB1, EGFR, SDHB, CCT6B, CD79A, GTSE1, MET, TNFRSF11A, U2AF1, H2BC12, BCR, STAT1, STK11, KDR, MYCL, NPM1, SMARCD1, BCL11B, ARID1A, GNA11, SOX10, ACTB, SGK1, PIK3R2, EZH2, BRIP1, PDGFRA, CCN6, PTPN2, IRF4, PBRM1, MCL1, H1-4, TET2, IKZF3, ZNF217, ID3, FANCF, RICTOR, ETS1, CHEK1, CRKL, RARA, NF2, AURKB, CDK8, NUP98, JUN
Column: crt-2024-479_S3_Table.xlsx-S3_Table-Unnamed_1

Genes (61): IL20RA, ZNF24, AXIN1, DTX1, PIM1, PDGFRB, CXCR4, EPOR, FGFR2, FAF1, SUFU, MDM2, SDHC, RNF43, ADGRA2, TNFRSF14, TET3, KAT6A, IRF8, CD79B, BIRC3, PC, SMC1A, CBFB, PTPN6, APC, H2BC17, TRAF5, FGF14, H2AC6, BRSK1, CD22, IDH1, MYCN, WT1, KEAP1, FANCG, MIB1, FYN, HDAC1, MSH3, CHEK2, ARID2, FLT4, STAT2, LRRK2, PRKAR1A, SOX2, RASGEF1A, NRAS, CRLF2, ELP2, MAP2K4, U2AF2, CDKN1B, NFE2L2, GNA12, P2RY8, ETV1, BCL2, SMAD2
Column: crt-2024-479_S3_Table.xlsx-S3_Table-Unnamed_2

Genes (61): FGFR3, TGFBR2, CIC, MAP3K1, CD274, BTG1, KDM2B, H3C2, ERBB2, IDH2, VAV1, GADD45B, AKT1, ETV4, GNA13, MITF, BCL2L2, SPEN, FLYWCH1, TSC1, IRS2, PLCG1, MSH6, KIT, ZNF703, SMC3, ROS1, MDM4, CDKN2A, EMSY, IL7R, HDAC4, CBL, WWOX, PTPRO, PDK1, STAT3, SMAD4, NFKBIA, H2AC11, FGF19, SDHD, RB1, PRKDC, DUSP2, NT5C2, FANCL, CDC73, DAXX, TENT5C, SUZ12, PAG1, ASXL1, MYD88, MAF, AXL, TNFRSF17, CSF1R, PCBP1, APH1A, BLM
Column: crt-2024-479_S3_Table.xlsx-S3_Table-Unnamed_3

Genes (61): TLL2, AR, MYO18A, SMARCA1, CDKN2B, AKT2, DDR2, BCL6, SPOP, ETV5, ERBB3, HNF1A, IGF1R, PLCG2, CCND1, ZRSR2, SMO, KLHL6, PCLO, BTG2, RAD21, EP300, KDM4C, VHL, XBP1, DUSP9, STAT4, TSC2, MKI67, RELN, CD28, MAFB, HDAC7, FGFR4, MAP3K14, SERP2, CIITA, BRAF, FOXL2, JAK1, H2AC16, GATA1, NTRK1, TOP1, NKX2-1, FAS, B2M, MED12, PRSS8, PAK3, TAF1, INHBA, RPTOR, FGF23, CDH1, FANCA, GNAQ, CSF3R, ATM, MTOR, PHF6
Column: crt-2024-479_S3_Table.xlsx-S3_Table-Unnamed_4

Genes (60): H2AC17, GNAS, BRCA1, MUC2, JAK2, STAT5A, FBXO11, NTRK2, MLH1, CDC50A, CTCF, FHIT, TBL1XR1, RAD50, PTCH1, TP53, ETV6, HGF, RET, SMARCA4, BTK, BCL7A, TSHR, CCND2, PALB2, MEF2B, CKS1B, DDX3X, EPHA3, FANCC, ERBB4, GATA2, EBF1, POT1, FOXO1, SRC, AKT3, KDM5A, CDKN2C, ATR, XPO1, RUNX1, MAP3K6, SETBP1, INPP4B, PIK3CA, CD36, MAGED1, HRAS, CDK12, NOD1, NCOR2, IKBKE, WDR90, ARAF, PDCD1, BAP1, FGF3, SOCS1, KRAS
Column: crt-2024-479_S3_Table.xlsx-S3_Table-Unnamed_5

Genes (59): MUTYH, GRIN2A, MEF2C, MPL, FANCD2, NTRK3, PASK, H1-2, PTEN, INPP5D, BRCA2, ERG, TUSC3, HSP90AA1, RAD51, YY1AP1, NOTCH1, SOCS2, EWSR1, IKZF1, FLCN, GATA3, FOXO3, CDK4, SETD2, BCOR, BARD1, ARFRP1, PIK3CG, CD58, CPS1, DNM2, CCND3, SRSF2, NSD2, SMARCAL1, FGF4, STAT5B, CTNNA1, CEBPA, EPHA5, ALK, MALT1, NCSTN, TCF3, PDCD11, TMPRSS2, TP63, LEF1, MAP3K7, JAK3, FBXO31, KDM5C, ATRX, ECT2L, S1PR2, RHOA, POU2F2, BTLA
Column: crt-2024-479_S3_Table.xlsx-S3_Table-Unnamed_6

Genes (142): CDK6, SOCS1, AMER1, EPHA7, ASXL1, JAK3, IRF8, PTCH1, ETV6, TET2, BRAF, TP53, PDCD1, GTSE1, FHIT, HDAC7, FLT4, JARID2, FGFR4, DTX1, MET, ERBB2, ROS1, CD22, KDR, TRAF5, BCL2L2, PCLO, H2AC17, IGF1R, INPP4B, GRIN2A, KDM5C, EPHB1, STAT6, BCL2, CRKL, IRF1, CD274, MTOR, MUC2, PIK3CG, CDH1, MAP2K2, JAK1, MKI67, PAG1, NTRK3, BRSK1, ERBB4, KDM4C, ACTB, CXCR4, ARFRP1, CTNNB1, ANKRD11, CSF1R, FANCF, GSK3B, NOTCH1, RHOT2, CIC, LRRK2, MAP2K1, FOXL2, BCR, FANCA, FANCD2, PDGFRB, NSD2, ZMYM3, MAP3K1, AXL, TLL2, TYK2, RB1, RELN, TUSC3, PPP2R1A, GNAS, CPS1, MYD88, MAP3K7, BCL6, H1-4, CD70, EPOR, LRP1B, POT1, MAPK1, MYO18A, RPTOR, RET, H1-3, ADGRA2, BAP1, BCORL1, DNMT3A, DOT1L, RUNX1, BCOR, MSH2, APC, IKZF1, CD36, KAT6A, PLCG1, CHEK1, SF3B1, CTNNA1, BRCA2, EP300, SETBP1, SETD2, KDM6A, ARID2, NUP98, PIK3R1, CD28, NTRK1, NTRK2, FGF10, TRAF3, ABL1, TMPRSS2, RARA, AKT2, TSHR, EPHA3, MPL, PDCD11, MITF, ZNF217, PRDM1, HGF, CREBBP, ERBB3, PALB2, TGFBR2, PDGFRA, RAD50, PTEN
Column: crt-2024-479_S4_Table.xlsx-S4_Table-Unnamed_8

Paper: PMC11729325
